Paper: PMC11117505
Gene lists read by software from the paper's tables and supplementary files (Rummagene). Names were converted to human gene symbols, whatever the organism studied; row order is not kept.

Column: biomolecules-14-00569.nxml-Table_1-Gene
Genes (13): ALDH1B1, ADH4, ADH7, DGAT1, STRA6, RXRG, LIPC, BCO2, NCOR2, ALDH2, CYP26C1, ADH1C, ADH1B

Column: biomolecules-14-00569.nxml-Table_2-Gene
Genes (9): CAV2, WNT10B, PTCHD3, GLI2, NOTCH3, EGFR, PTCH1, SOX10, CAV1
